Paper: PMC10918563
Gene lists read by software from the paper's tables and supplementary files (Rummagene). Names were converted to human gene symbols, whatever the organism studied; row order is not kept.

Column: mmc1.pdf-5-Gene; mmc4.pdf-26-Gene
Genes (8): FABP6 ACADL GAPDH FABP4 CD274 CYP7A1 CD36 PCK1
